Paper: PMC10785356 (part 4 of 4)
Source: Rummagene, which extracts columns of genes from supplementary tables. Genes are given as human symbols even where the study used another organism, and not in the table's order.

Column: 12859_2024_5632_MOESM20_ESM.xlsx-sDRW-Unnamed_2
Genes (418): PKN1, WNT11, LPAR1, PHKB, GP6, FGFR1, SRF, HSPG2, HSP90AB1, LAMA5, TBXA2R, EIF4E, DROSHA, PLCG1, MAPKAPK3, MAP3K8, TLR2, ITGB7, SLC9A1, SOS2, PPP2R1B, TIAM1, RPS6KA5, RYR2, AKT1, PPP3CA, RELA, RASGRP1, SLC25A6, RAC1, OSMR, PTEN, LAMA3, MAPK8IP3, PPP3CB, MAP2K3, FLNC, JMJD7-PLA2G4B, ATF2, FZD8, CREB3, VAV1, CACNA2D1, INSR, TNXB, FZD7, MET, AGTR1, MAP3K12, NFATC1, MAPKAPK2, RYR1, THBS2, MAPK12, ESR1, GNG7, FGF7, STAT3, BAD, SV2B, F2R, HCLS1, PDGFA, NTSR1, CCNE2, PPIF, CASP9, SLC25A4, NTRK1, EZR, ORAI2, FGF17, ANK2, MAP2K1, MAP4K1, LPAR2, KIT, RDX, HSPA2, GNB2, BCL2, MAP4K4, CCND2, TNC, IL1B, PRKACB, ARHGEF1, GPC3, NGFR, ITGA5, WNT1, ADCY8, FGF5, PTGER1, CD63, CD36, HSPA1A, CCND1, DUSP8, RPS6KA3, CCKBR, HBEGF, P2RX6, MAP4K2, CHUK, CYSLTR1, CYSLTR2, YWHAQ, VDAC3, SV2C, VEGFC, ITGA6, FZD5, PDGFB, ITGA4, BDKRB2, ERBB4, NTRK2, RRAS2, HSP90B1, LAMA2, MAPK8IP1, HPSE, SPP1, CCND3, PDE1C, PLA2G4A, PPP2R5C, TGFA, GNG5, RPS6KA2, ITPKC, COL9A3, EGFR, ITGB8, THBS4, PIK3CB, FGF1, PPP1R12B, ANGPT2, GNA15, SMO, PTK2B, MAP2K5, PDGFC, CSF1R, ATP2B1, HMMR, VEGFB, NOS3, ACTB, MST1R, CACNA1D, PTPN11, CDC37, ARAF, EIF4B, MAPK10, PPP2R2D, EFNA5, GRIN2C, COL2A1, BCL2L11, COL4A5, MYD88, HSPA8, DSPP, LAMB4, CTNNB1, SPHK2, IRS1, TP53, GNAQ, ITGB6, GRB2, GRIN1, AREG, PCK1, HRH1, CAMK1D, TNFRSF1A, PTPN6, GADD45B, KDR, SDC1, SDC2, ITPR1, ELK1, LAMTOR3, CXCR4, PPP2CA, ADRA1B, FAS, MAP3K5, CACNA1A, SMAD2, MYB, ITGA7, RPS6, PLAU, LAMB3, GADD45A, FZD3, COMP, ARRB2, PPP1CC, CREB3L1, RET, RB1, SOS1, VDAC2, ANGPT1, IL6, SPHK1, PLCD1, FGFR2, OXTR, JUND, WNT7B, MAP3K3, ITPKB, NGF, VDAC1, NFKB2, IL4R, PRKACA, PHKA1, COL1A1, TWIST1, WNT5B, GPC1, DUSP7, TSC1, CDKN1A, IGF2, FGF2, PKN2, PPP1CB, FZD9, GNGT1, PPP5C, MKNK1, RBL2, MAPKAPK5, CACNB3, FGF20, RRAS, HRC, TIMP3, MYLK, GNB3, WNT5A, MLST8, LPAR4, ATF4, ITGA2, PTGER3, RELN, VWF, NTRK3, PRKAA2, PIK3CD, HSPA1L, RAF1, PLCB2, JUN, ITGB4, ADCY7, EFNA1, MAPK8, ASPH, CD47, EDNRA, MAP2K2, COL4A2, IL2RA, PLCB3, ITGA3, ITGB1, CHRM3, FN1, ITPR2, LAMB1, WNT4, ARHGEF12, DUSP6, RPS6KA1, CSF1, MAPK1, FZD2, MAP3K4, PDE1A, TNF, NR4A1, PPP2R5A, ORAI3, GP5, EFNA3, GADD45G, VEGFA, PAK1, NLK, MAP3K2, MAPK13, GHR, CDK2, GAB1, SRC, FGF21, TEK, YWHAH, SV2A, E2F1, LAMA4, ITGAV, DUSP5, DDB2, MSN, HSPA6, LPAR6, LAMC2, MAP3K11, CREB5, WNT3, BAX, PDE1B, LAMC1, MCL1, CAMK1, AKT3, PHKG2, COL6A3, ITPKA, FZD10, DUSP1, MAP3K6, MAGI2, GNAL, ITGA10, ECSIT, ADCY9, HTR5A, IKBKB, MCOLN3, PTPRR, PLAUR, ITGB5, IL1RAP, COL6A2, EREG, MCOLN1, CACNB2, EPHA2, CALM1, FRS2, GNA14, CAMK2G, IRAK4, IL7, COL9A2, CAV2, CTTN, HIF1A, MMP9, DDIT4, RASGRF1, SDC4, COL1A2, THBS1, CD44, TAB2, CCNE1, EPOR, PHLPP2, ANK3, DUSP4, PDGFRA, PDCD4, ADORA2B, IL6R, CDKN2A, TRAF2, TAOK1, JAK1, ROCK1, IGF1R, ADRB3, CD14, FRAS1, FZD1, CAV1, FLNA, ADCY3, HRAS, PIK3R2, CASP3, DCN, OSM, YWHAB, ITGA2B, GSK3B, COL4A1, TAB1, PGF, VAV3, IQGAP1, FLNB, PDGFRB, CACNA1H, TGFB3, CDC25B, CBL, RELB, EIF4EBP1, STMN1, CRKL, SYK, E2F3

Column: 12859_2024_5632_MOESM20_ESM.xlsx-e-DRW-Unnamed_2
Genes (534): PPP2R5A, MAGI2, ITGB8, E2F1, ANK2, ITGA10, ATP6V0E2, NFE2L2, ADORA3, TGFBR1, FZD2, BID, AKT3, GADD45G, TNF, WNT7B, PPP2R1B, PMAIP1, HCLS1, GRIN1, NPBWR2, ABL1, GABRE, IFNAR2, FLNC, SDC4, ATP6V1C1, CUL1, GLI1, GPC3, LAMC1, MLNR, SMAD4, IL7R, TP53, P2RX7, NOTCH4, WNT4, CHRNA1, PLD2, ATP6V1A, PRKCI, PARD6A, RB1, TRAF6, SOS1, STAT1, CAV1, GRIK5, FLNB, LPAR2, EIF4B, ANK3, CTSG, ADM, LAMA5, RXRG, RALB, GRIN2C, ADRA1B, CD63, FPR1, PRLH, EDN3, MET, BCL2L1, FGF20, ATP6V1D, UCN, RAF1, GHR, BIRC5, FRS2, PRSS3, CALCA, ATP6V1G1, FZD1, AGTR1, SKP2, RPS6KA5, THRA, HDAC2, CD36, BAD, FLNA, EDN1, PATJ, TSPO, PTGER3, ITGA2, MAML1, ITGB1, PPY, CCND3, NOTCH1, HSP90B1, CHRNA5, CCND1, CREB3, RASGRP1, BMP2, RBX1, GRIK2, STAT6, FADD, FRAS1, PRSS1, IL13, PIK3R2, COL1A2, FLT4, SLC9A1, NR4A1, ITGA3, NFX1, GLP1R, PDGFC, HMOX1, GNB3, CDKN2A, POMC, ARAF, PTAFR, CCNE1, P2RX6, TSHR, CASP8, CBL, IL4R, GPR35, TWIST1, EGFR, ATP6V1H, ITGB5, TYK2, ACTB, CREB3L2, PKN2, MTNR1A, EGLN3, GSTM4, PDGFA, PLAU, MX2, P2RY6, FGF2, CALM1, VWF, CSF1, DCN, GABRG3, IL2RB, LHB, GSTA1, GSTM1, PPP1CB, APAF1, SPP1, F2R, VEGFB, HTR1E, NCOA1, CASP9, HPSE, STAT5A, F2RL2, CRKL, GSK3B, MAPK1, LAMB1, EIF4E, PSEN1, OXTR, LAMB4, ANGPT1, IKBKE, MC1R, CASP7, CSF3R, FGFR2, GNG11, SDC2, BIRC3, FRAT2, FOXO3, ARHGEF12, TRPV1, CD44, GLRB, ALK, ITGA6, AKT1, CUL2, BCL2, GSTM5, DSPP, UBE3A, COL4A5, GNAQ, SOS2, SCRIB, FGFR1, EFNA5, PTPN6, MGST2, NMBR, COL1A1, SV2A, CSF2RB, HTR5A, GABRB2, HTR1F, SV2C, FZD8, TSC1, CTNNB1, FAS, NPFF, RXRB, MSN, KDR, PPARG, DROSHA, ADORA2B, FZD5, P2RY13, TLR2, SYK, WNT5A, HRH4, FZD7, TADA3, EPOR, AR, FGF1, CAMK2G, PPP1R12B, IQGAP1, LAMC2, APC2, TLR3, DDB2, ERBB4, ADORA1, MAPK12, NTRK1, COMP, HMMR, PPP2R5C, DRD4, PLCB3, GP5, ATP6V1B2, APC, GABBR2, SP1, PTPN11, PIK3CB, CCNA1, ITPR1, CCNE2, GSTA4, TCF7L1, ATP6V0D1, CHRNA7, TRAF2, COL4A2, ESR1, CYSLTR1, FPR3, LAMB3, YWHAH, ATP6V1G2, RUNX1T1, PLAUR, PAX8, HBEGF, SPI1, DDIT4, TFG, GNGT1, PTGER1, MYB, ANGPT2, GABBR1, BIRC7, GPC1, HRAS, CASP3, GADD45A, GABRB3, THBS1, SMO, NCOA4, FOXO1, RASSF1, FGF17, GNB2, OSMR, HSP90AB1, FZD10, GABRD, IL6R, STK11, FZD9, C5AR1, CNR1, ISG15, WNT3, INSL3, PPP1CC, HEY1, COL2A1, CEBPA, IL2RG, CREB5, LAMA4, THRB, CD47, DLG1, RAC2, GRB2, ARHGEF1, FGF7, ITGB4, CHUK, PPP2R2D, BDKRB2, CDKN1A, LAMA3, APLNR, CCND2, FZD3, CHRNG, RPS6, CORT, CALML3, PLD1, OASL, PDGFRA, COL6A2, C3AR1, MAPK8, TNC, SRC, CDK2, EPHA2, THBS4, SMAD2, TIAM1, CCDC6, GRM4, ITGB6, WNT5B, NTSR1, E2F3, RAC1, LAMA2, ITPR2, SDC1, SKP1, TBXA2R, IRF3, NR3C1, ATP6V0E1, GNAS, ATP6V1C2, ADRA2C, CDKN1B, FN1, PTEN, JAG2, PPP2CA, TEK, APPL1, RALA, YWHAB, VEGFC, CTTN, HRH1, P2RY2, CSF1R, PDGFRB, FGF5, MAP2K1, SMAD3, GRM6, CCKBR, WNT1, FPR2, CAV2, COL6A3, TXNRD1, LPAR6, PRKAA2, CDC37, GSTM2, ITGA7, TXNRD3, DVL1, HES2, ATP6V0A1, HEYL, PPP2R3A, OSM, SV2B, CHRM3, MAP2K2, CALCB, PDGFB, NTRK2, IRS1, AGT, IL7, CXCL12, LRP5, BAX, CREBBP, GRIK4, IGF2, ITGAV, PPP2R2A, STAT3, ELK1, MMP9, EFNA3, RBPJL, IFNGR1, PRSS2, ATF2, MCL1, AREG, RRAS2, FGF21, PRKACB, LPAR4, IFNGR2, PTGER4, TNXB, GRIA4, NTS, RET, MMP1, NFKB2, LPAR1, HSPG2, ADRB3, VEGFA, IL6, ITGA4, THBS2, NPFFR1, HEY2, PHLPP2, NQO1, YWHAE, CCNA2, CKS2, CXCR4, TGFA, NMB, CREB1, PRKACA, EDNRA, BMP4, JAK1, GSTO1, PYY, CTBP2, NMU, PAK1, NPY5R, GNG7, MGST3, STAT4, ITGB7, ATP6V0A4, FRAT1, CALCRL, GALR2, IKBKB, NGF, KEAP1, RDX, RARB, NGFR, GADD45B, GALR1, TRAF3, ITGA5, COL4A1, IL2RA, SGK2, GNRH1, PLCB2, GSTM3, TICAM1, BCL2L11, IL3RA, EZR, CYCS, CDKN2B, ATP6V1F, AXIN1, ITGA2B, LRP6, GAB1, HIF1A, COL9A3, TCIRG1, NPY1R, RUNX1, TNFRSF1A, PIK3CD, DLG2, SST, TAC1, CYSLTR2, GP6, GRIA3, IGF1R, PLCG1, EIF4EBP1, CHRNB1, PENK, MLST8, RELA, GSTT2, RELN, WNT11, PGF, IL13RA1, KIT, CREB3L1
